Source: Rummagene, which extracts columns of genes from supplementary tables. Genes are given as human symbols even where the study used another organism, and not in the table's order.

Genes (6): C4A, C2, C6, C7, C5, C3
Column: oncotarget-09-5958.nxml--96_Hour_IC; oncotarget-09-5958.nxml--Nickname
Caption: cells per well and incubated with 50 µM C3 or DMSO equivalent in 1× RPMI-16**4**  List of primersVEGFVEGFR2HIF1ATGFBTHBS1CASP3BAXTIMP1TIMP2MMP2MMP9PIXBPAK1GAPDH

Genes (14): VEGFA, THBS1, HIF1A, TGFB1, PAK1, ARHGEF7, KDR, MMP2, TIMP1, GAPDH, BAX, TIMP2, MMP9, CASP3
Column: oncotarget-09-5958.nxml--Gene
Caption: cells per well and incubated with 50 µM C3 or DMSO equivalent in 1× RPMI-16**4**  List of primersVEGFVEGFR2HIF1ATGFBTHBS1CASP3BAXTIMP1TIMP2MMP2MMP9PIXBPAK1GAPDH

Paper: PMC5814187
